Paper: PMC6233526
Gene lists read by software from the paper's tables and supplementary files (Rummagene). Names were converted to human gene symbols, whatever the organism studied; row order is not kept.

Column: fphar-09-01256.nxml--Unnamed_0
Caption: The resulting dataset (named Dataset**1**)  The panel of targets used in this study, identified by gene symbolINCLUDEDADORA2AADRB1ADRB2ARAVPR1ACCKARCHRM1CHRM2CHRM3CNR1CNR2DRD1DRD2EDNRAHTR1AHTR2AKCNH2LCKMAOANR3C1OPRD1OPRK1OPRM1PDE3APTGS1PTGS2SCN5ASLC6A2SLC6A3SLC6A4NOT INCLUDEDADRA2ACACNA1CCHRNA1CHRNA4GABRA1GRIN1HRH1HRH2HTR1BHTR2BHTR3AKCNQ1MINK1PDE4D
Genes (44): ADORA2A, ADRA2A, ADRB1, ADRB2, AR, AVPR1A, CACNA1C, CCKAR, CHRM1, CHRM2, CHRM3, CHRNA1, CHRNA4, CNR1, CNR2, DRD1, DRD2, EDNRA, GABRA1, GRIN1, HRH1, HRH2, HTR1A, HTR1B, HTR2A, HTR2B, HTR3A, KCNH2, KCNQ1, LCK, MAOA, MINK1, NR3C1, OPRD1, OPRK1, OPRM1, PDE3A, PDE4D, PTGS1, PTGS2, SCN5A, SLC6A2, SLC6A3, SLC6A4
